Paper: PMC10166868
Gene lists read by software from the paper's tables and supplementary files (Rummagene). Names were converted to human gene symbols, whatever the organism studied; row order is not kept.

Column: DataSheet1.docx-2-Gene
Caption: Click here for additional data file
Genes (17): CXCR4, FOXA2, GAPDH, GCK, HPRT1, ISL1, NEUROD1, NKX2-2, NKX6-1, ONECUT1, PAX4, PAX6, PDX1, PTPRN, SLC2A2, SOX17, UCN3
